Paper: PMC5780426 (part 2 of 3)
Gene lists read by software from the paper's tables and supplementary files (Rummagene). Names were converted to human gene symbols, whatever the organism studied; row order is not kept.

Column: 41598_2018_19581_MOESM3_ESM.xlsx-Sheet1-hsa-mir-191-5p
Caption: Supplementary File_Excel table 2
Genes (72): UBAP2 AJAP1 BDNF EGR1 GAP43 RPS20 RCC2 SLC25A24 HOXB2 SETD1B LAMC3 NRCAM SOX4 MYEOV TSPAN13 TET1 BCL11A TAF5 OXSR1 DCTN4 HEY1 BCL2L14 ZBTB34 SAFB MARK3 SNX6 SATB1 MAGEH1 FRY SPO11 EHMT1 ADCK1 NEURL4 CRKL WWP1 CDK6 PHC2 CCND2 FAM78A CTDSP2 EMX2 PDGFC PRKAR2B RNF139 TJP1 MAP3K12 DDHD1 TLX3 NPTX2 VPS72 PLPP6 TMEM70 BMPR2 CREBBP CALCOCO1 AMMECR1L NOTCH2 ZNF362 CEBPB SLCO5A1 TMOD2 RNF216 SIDT2 MFAP3 ELOVL4 DAPK1 CALN1 MAPRE3 MORF4L2 B4GALT6 WDFY1 WIZ

Column: 41598_2018_19581_MOESM3_ESM.xlsx-Sheet1-hsa-mir-199a-3p
Caption: Supplementary File_Excel table 2
Genes (415): TAOK1 GIP LMBRD1 PLEKHA3 RPL15 PEX13 SLC39A10 LHFPL1 CD151 SCP2 TENM1 CC2D1B LPGAT1 TMEM87A EHD3 SSX4 VPS33A CRIM1 CPEB4 LIG3 AP3B1 PHKA1 KIDINS220 ATL1 ZNHIT6 WDR47 SLC1A2 ITGB8 IREB2 SPG7 KLF12 C6orf62 TAF11 AVPI1 MCFD2 SRA1 TESMIN TSPAN3 IL20RB GPBP1L1 DUSP5 THAP2 ZNF174 ACVR2A GFRA3 FGF7 TMEM106B CMIP RNGTT SNN ARG2 PAWR MKRN1 TMEM178A PABIR2 CLDND1 ZC3H14 VANGL1 PATZ1 DLX5 CHKA MECP2 UFM1 DTNA SSX4B YAP1 ARHGEF2 VLDLR UXS1 WAPL ITPK1 ARHGAP21 PTPRU NAV3 SYPL1 SGK3 ARHGEF3 ETNK1 MAP3K4 PALD1 HACE1 CDC42SE1 ACVR2B LRP2 FBXW11 QKI BTN2A2 CD1C KIF3A CETN3 SLC71A1 KCNH8 CXCL12 DNHD1 ZNF441 SH3GLB1 STAM TUBGCP3 PLEKHH1 POLR2K PLAG1 IPCEF1 USP25 PDE4B PRKCE UBQLN1 NIBAN1 ELMOD1 HVCN1 GCC1 IQGAP2 KMT2A ERO1A MED12L SSX1 TMEM107 DCLK1 SECISBP2L MMAB ABCA1 RCOR1 PDE8A PLP1 ADAMTS3 STK11 CTNNA2 PAK1 PAQR3 PPP2R2A PTER MAN1A2 CYP1B1 NXPH1 SEMA3E ADRB1 SEMA3A KATNBL1 ME2 SLC20A2 NEDD4 TENT4B DARS1 IPPK ENOX2 DELE1 HSF5 SLC46A2 ZEB1 MYO5B IL13RA1 RARB RSBN1 GRHL3 ACBD5 PRKACB SNX16 STX11 COL4A5 CDC42 PTCD2 SPRED1 DCBLD2 FN1 HSDL1 NEUROD1 NOL4 NTRK2 STIM2 STRIP2 ZNF217 MAGT1 TTC19 CD2AP RAP2A CA5B SLC44A5 FBXO28 ERBB4 GDF9 TM2D2 KIAA0319L UBL3 KIF2A ABL2 UQCRB ECHDC1 RUNX1 MEIS2 PCDHB12 ZHX1 C9orf72 LYPLA1 ANO5 HGF LRRC1 CBLB GALNT7 DEPDC1B AREL1 NOVA1 ARL15 SRP19 SINHCAF IMMT TSGA10 EDEM3 USP37 GPR37 FGL2 CELSR2 PLCB1 COL12A1 CFL2 MPP7 YWHAE MDGA2 EFCAB14 PPP2R5E RIMBP2 SPIRE1 UCK2 CARD6 ATP6V1A TACC2 YES1 CDC14A GFPT2 FOXQ1 KLHL3 POLR2G CABLES1 GLT8D2 NF1 MATCAP2 MAGEB2 APLP2 ATP6V1C2 PTPRZ1 MAPRE1 ACOX1 SLC38A1 DLL4 FOXA2 DIO2 MS4A7 DPF3 XKR9 ARMC8 EIF2AK1 DDIT4 SAMD12 MARS2 KTN1 SYT14 DOLPP1 MAP3K5 ADAM22 PRPF40A SYTL2 FAM20B CITED2 CNIH2 PCDH20 ATAD1 PHYHIPL FOS SCD LEPROTL1 OGFRL1 G3BP2 RAB6A ZHX2 CXADR RBM47 NECTIN2 SDC2 TAF2 MUC7 C9orf40 TMED5 OGA APLF CLXN CSRP2 LIN28B AMZ2 PMPCB MBNL1 BCAR3 ELAVL2 REPS2 PLGLB1 UNC13C ARHGAP20 CHL1 CYB5R4 HNF1B NID2 PDGFRA OPN5 MAP3K13 UNC45A TFEC LLGL2 HAT1 ATP5PB SSX3 SUMO3 CISD2 PAK4 JAGN1 TGIF2 CDC42BPB CNOT7 SLC9A2 PSD2 DCP2 ZBTB18 CASP9 SERPINE2 FXR1 MAP3K1 KLF13 INTS2 ARID4B LCOR RNF14 ATXN1 FUBP1 SLC5A7 ANGPT1 CHAD PIGB PPP1R9A AEBP2 NFIA ADAMTSL3 UPF2 UBE2W PTPRJ KCMF1 PIGA ACAT1 IKZF4 SEMA3C RABGAP1 SSX2 ANK2 ITGA6 RNF141 TANC1 DNAJA4 MMP24 CLASP2 CHMP5 ADD3 HECTD2 RAPH1 NR4A3 RP1 SLC33A1 SMARCC2 NAP1L1 SYNJ1 IMP3 ARHGEF12 RORB PHF6 MBD1 PLGLB2 PON2 GOLGA4 SLC22A15 GNA12 DNMT3A TRIM36 COL19A1 PNRC1 ITGA3 GCNT2 ATRX COPS2 DDHD1 SYT16 WFDC8 XYLT2 RB1 ZSCAN32 CCDC117 USP8 PTPN3 ASAP2 TAFA4 NET1 FAM76B BCL2L14 SSX7 EML4 KHDC4 SP1 MCOLN2 IPO13 PIK3R1 TRIM4 RHOT1 VAMP3 FDX1 TEAD1 SLC49A4 USP9X PIP5K1B PTPRF NRIP1 GREM1 ZCCHC17

Column: 41598_2018_19581_MOESM3_ESM.xlsx-Sheet1-hsa-mir-21-5p
Caption: Supplementary File_Excel table 2
Genes (439): NT5E NETO2 CD69 LPA POT1 CCDC142 SRL MYCL WWC2 LMBR1 ADGRG2 ARL4D SNTB2 CNOT8 RHOB RTN4 ALX4 CPEB3 CCL22 PPP3CA KLF5 FEM1C MAP3K8 SLC35F5 TESK2 MTHFSD CD1A STAG2 GID4 SERPINB5 ANKS1B NPPB PM20D2 ZBTB21 ZNF10 ALX1 PRICKLE2 BOLL AKAP6 GLDN SPON1 LRRC57 MON2 EDRF1 LEPR ASPN CRYBG2 ZNF576 SUV39H2 PDE4B BBS12 CTCF WWP1 MSH2 NFAT5 TRAPPC2 KDM7A BNC1 SLC10A7 UBR3 CASKIN1 MID1IP1 ITGB8 S100A10 BRD1 PHF6 SUZ12 TIAM1 GABRG2 GIPC3 ERG GPR180 MEF2C CENPP CD47 ELOVL7 KLF9 SLC22A15 CCR7 PDAP1 NIN FANCI DIAPH2 CATSPERE CHCHD4 JPH1 MED21 BDH2 B3GNT5 SNTB1 KRIT1 BMP3 ANGPTL5 VIM LYST UBE2D3 CEP68 ADNP EGLN1 FBXO11 STK3 TSPAN2 MSTN TNFRSF10B GLIS2 FZD6 RECK FCHO2 BRWD1 NUP42 VRK3 SLC8A3 PCSK6 ZNF217 DZIP1 SPRY1 CCT5 ZNF100 PIK3R4 NFIB SERTAD2 CNTFR RAB11FIP2 PFKM THRB MED28 CFL2 GNG12 FOXP2 TNKS SLC31A1 YOD1 MCTP2 DLG2 CNOT6 LATS1 CRIM1 PHF14 MTMR12 TMEM39A GPC4 LRRIQ3 NEK11 FOXP1 STXBP5 SMAD7 JADE3 RASA1 RTKN2 BAHD1 TRUB1 PIWIL4 TENM4 FASLG GRM1 LUM GARRE1 PBRM1 MBNL1 TIMP3 B3GAT2 ZRANB1 ASCC3 SOS2 XKR6 RANBP3L CCL20 ACAT1 CASR MYO6 MARS2 OSR1 RSAD2 SLC2A13 PIKFYVE HPGD KCNA1 CUBN ATP13A4 FAM13A FRS2 COL12A1 PAN3 PLCB1 GBA3 RFFL CALCB ITPRID2 WNK3 CAPN2 SERP1 NEGR1 RAB11A ICE2 TBX2 ZNF483 ZNF367 PPP1R3D RNF185 JAG1 TSNAX ARMCX1 METTL3 MAPK10 STYK1 MATN2 BTBD3 NELL2 RP2 SPAG11B TNRC6B SATB1 ST3GAL6 HAX1 RNF6 NTF3 PLAA CEP97 CCDC14 AGO4 CCL1 LRRC8B RAB6A PELI1 EPHA4 CENPQ PI15 TAT GTPBP1 CREB5 SASH1 MTAP FBXL22 CCDC77 KBTBD7 PCBP1 PSRC1 TRPM6 KIF6 SPRY2 SCML2 SMURF2 PDLIM5 RDX SESN1 LRAT PAG1 STAT3 PELI2 SC5D SLMAP PCBP2 MALT1 POLR3B RAB22A ATXN10 IL12A CAMTA1 MTPN UBE2NL EIF4EBP2 DDAH1 GBP1 PTPRU TAGAP RASGRP1 KLF3 LRRC3B PLEKHA1 LRRC66 NCAPG FKBP5 KLF6 MTCP1 EIF1AX BMPR2 RNF2 TNFRSF11B ELF2 RNF38 ST6GAL1 DNM1L DDX1 LCOR SLC30A10 ZBTB39 INTS3 VGLL2 DNAJA2 MFAP3L BRCC3 SACM1L LYRM7 TOPORS CHD7 FAM133A TRPM7 NCAPD3 STK38L OSBPL10 PDCD4 LRP6 MAP3K1 ZNHIT6 TENT5A STK36 DAG1 UBE2D2 WSB1 TLR4 TMEM260 BEST3 CLIC2 PRRC1 CNKSR2 SETD6 NIPSNAP2 ARID4A GDF5 ACVR1C GLCCI1 VSNL1 ERP44 ALDH1A1 PTCHD1 PRKAA1 BCL11A FRMD3 EPM2A ING3 CDK2AP1 SESTD1 SLC12A6 CCDC121 JADE1 MINDY2 GPRASP2 TOR1AIP2 CHL1 FUBP1 SOCS5 ZCCHC3 AGO2 HSD17B4 PGRMC2 SOX2 ARHGEF12 LIFR DUSP8 GATAD2B TSPO LZTFL1 MRPL9 SETX TPRG1L PAIP2B SLC5A7 RBMS3 SAMD9 PITX2 ARMCX5 GABRB2 CHIC1 CLTRN CDK5RAP1 VCL NRIP1 TGFBR2 KCNA3 CACNG1 HIC2 THBS1 TET1 MAGEH1 LAX1 ARHGAP24 SLC16A10 TNPO1 SKI ANXA1 MPRIP HS3ST4 RNF111 XCL1 ATP2B4 KLHL42 DMRTC1 SOCS6 LANCL1 RBPJ TGFBI ZDHHC2 TIE1 ZNF592 RASSF6 MAP10 SYT14 ZNF431 YAP1 ZNF708 ZNF654 GRAMD2B NPTN PKD2 GALNT12 CHRNB1 PRPF39 KBTBD6 LCORL KCNMB2 ABCD3 RAD21 UNC80 KCNJ10 MEIS1 FAM3C RAD51AP1 SOX5 ZFPM2 FBXL2 IRAK1BP1 PDZD2 CLEC4A OLR1 MYO5B UBE4A MATR3 RNF32 PRTFDC1 P3H2 CFAP300 LTV1 ZNF704 FUBP3 RCCD1 SALL3 PLAG1 LEMD3 SGK3

Column: 41598_2018_19581_MOESM3_ESM.xlsx-Sheet1-hsa-mir-221-5p
Caption: Supplementary File_Excel table 2
Genes (454): SNRNP48 INA SMARCA5 MTMR6 PAIP2 TPD52L1 LRP10 SLC4A4 PLEKHA2 TTC8 ARRDC4 MIS12 RAB18 NAPA NAP1L1 ZNF572 BMF SVIP GDF9 CTSE IRF2 TNRC6B CYP7A1 GNAI2 NDUFA1 NXT2 EFCAB14 TLE3 ZHX1 IKZF4 YEATS2 BZW1 GRB10 MS4A1 DDX42 ZNG1B CREBL2 KMT2A ARID1A ERBB4 GPR107 SLC31A1 TRIM2 CXADR MRPS7 KCNQ3 APPBP2 RBM5 CCDC88A PCMTD1 GLMN SIRT1 CUX2 ITPRID1 PPP4R3B PCDH10 CD180 RORB RFX7 ZNF615 SHANK2 TAF11 CHD8 FKBP9 SEMA3B NEFH HMBOX1 ZNG1F SEC24B SLC46A1 SAMD8 TNFSF13 KIF20A TLNRD1 MBD2 PAIP1 ZFYVE16 SCARB2 ANKHD1 TCF7L2 CEP295 SHTN1 CRKL SEC24C DPP8 CCDC50 GTF2E1 STAC MOXD1 HEXIM1 ZNF616 NXPH1 STMN1 ZNF652 APAF1 KDSR CABYR CDON PURA TFG MYO10 TSC22D3 PLCXD3 RIMS3 DICER1 HLTF GNG12 CBFB LBR KBTBD8 ACVR2B SNAP29 FOXN2 DNM3 FRAT2 FCF1 AP3B2 LRATD1 USP47 PLD5 PPP1R15B NR1I2 CLIC2 ZNF181 ATXN1 VGLL4 USP6NL BCL2L11 SLC35F5 ATF2 ZNF594 BCL2L14 GMFB EGFLAM MRPS14 PPP2R5E AKAP13 EFNB2 MIDN IFIT2 ADD3 ZBTB41 ANGPTL2 ALDH1A1 MEIS1 FMR1 RND2 HNRNPH3 ATOSA TUB NFYB TRPC3 SMC2 AMMECR1 LRFN2 MDM2 MEGF9 LRSAM1 CREBZF MAT2A CYP4X1 WDR37 SOCS4 MPZL1 TDRP AGFG1 ZNF25 EML6 INPP4B ZNF654 KSR1 THRB DDHD2 ACTR2 ZIM3 SYBU SANBR KLHL18 AGTPBP1 OSBPL3 IL17RB KIT MSN ZNF91 WSB2 ADAM22 CXCL12 TAF9B DCLRE1A DVL2 GNAI3 KLF3 GPM6A EIF5A2 SBK1 MYBL1 ZEB2 AQP3 LGI2 PDGFD THBS2 THBS1 FOXL1 SHPRH RSBN1L ITPR2 SYT10 KRT77 MIER3 SECISBP2 ZFP36L2 TRDMT1 ASPA PIK3R1 GALNT3 DDX3Y IGF2BP2 TMEM185A SC5D EIF5 SPCS2 TIMP3 KYNU KPNA1 ZKSCAN8 CHSY1 SERPINB2 SFT2D3 WDR35 SLC17A8 HOXC10 PTGER2 RECK ZSCAN31 DIRAS3 NLK DNAJC14 PRKAR2A ETS2 ZSWIM4 KDR ANXA1 TULP4 ESR1 SOX11 RBM24 PHACTR4 DMRT3 KIAA1549L ANKIB1 CASZ1 SLC4A7 SPTBN1 CCDC18 ANTXR2 ATAD2B MYLIP ASPH KLC1 SNX4 PRUNE1 PCSK1 HOOK1 IFRD1 OLA1 ATP1A1 RAB1A SHLD2 PDZRN4 NOVA1 PRDM2 TRPS1 SCOC VAPB SNCB ZNF547 AXIN2 DEPDC1 ERMN INSIG1 KANSL1 GBGT1 PPP6C ZNG1A CYLD SPRED2 CTDSPL2 GDF10 MYOD1 DYRK1A ACADM RRM2B IRX5 OSTM1 TP53BP2 CPEB3 LDHAL6B VASH1 PCDHAC1 TXK SPART ADAM17 SLAIN2 CDKN1C HECTD2 SLC35A4 SP100 KMT2C NIPA1 SYCE2 NAP1L5 ARF1 FANCD2 STYX RGS6 TMCC1 SHOX2 KHDRBS2 DCUN1D4 CCN1 SCD5 DACH1 RNF4 ARF4 SEMA3C PPARGC1A MAPK10 SMURF1 SLC39A10 LRRCC1 YAF2 EPB41L1 TMEM209 SLC40A1 CHMP4B MPC2 GOLPH3L CNDP2 LYPLA1 SOCS3 NRK ARHGEF7 PCDH11X TFEC MYNN MOBP ETS1 KRT81 CDKN1B ADAM11 KRTAP4-4 NSUN4 PLCL2 PPTC7 SLC25A37 FBXO28 SNAP23 TCF12 GPR137B NAP1L2 AMZ1 ST6GAL1 GPD2 PHF2 AIDA PTGR3 ASB7 MRPS35 WDR47 TOX PYROXD1 YWHAG ZFPM2 EIF3J SPATA2 NSMCE4A CD4 MIA3 C3orf70 ST8SIA1 APOLD1 CFAP161 UBOX5 NBPF3 PRPS1 SLC2A13 SEC62 RAD51 FNDC3A MED1 BCHE BRD1 FBXO22 HCN4 PITPNM2 EXOC8 CDK19 KIF16B HIPK1 PPIL1 COX15 CNR1 AADAC CYP1B1 SEMA6D PAK5 NTF3 DPH6 NXN PAF1 PPP3R1 MAP3K10 CAPRIN2 SLC66A3 GABRA1 FOS CTCF ZNG1E SSRP1 CAMTA1 CEP55 BEND4 FIGN SERPIND1 TIAM1 ZNF275 ZNF83 DUSP19 PAK1 BRWD1 DYNC1LI2 KCNK2 STK24 MARK1 ARHGEF17 IQCH POGZ ANKRD10 PCDH11Y CSNK2A1 ADAMTS6 FERMT2 GABRG1 CAPN9 UHMK1 TNPO1 PDS5A BICDL1 ZNF518B DNAJC6 DCUN1D1 PDCD10 PANK3 SOX10

Column: 41598_2018_19581_MOESM3_ESM.xlsx-Sheet1-hsa-mir-22-3p
Caption: Supplementary File_Excel table 2
Genes (422): CNGA2 ZNF618 LHX5 SLC7A2 FAS NDEL1 STC1 PAIP2B CPA6 MTHFD2 RFXANK YARS1 NFYA CCNJL SCYL3 HDAC8 CDKN1A WWC2 MTG1 SRPK1 FRMD6 DPM2 AFDN ABCB11 UBE2Z NCOA1 DAD1 PIGN CIDEC PIP5K1A SLC2A11 HOMER1 AGBL5 RCC2 KCNK10 APCDD1L SLC1A3 INSIG1 N4BP3 CIITA HEBP1 C1orf122 RGS14 NSDHL VXN USF3 DAGLB GM2A GATM NLRP14 DPF2 WASF1 DDIT4 IKZF4 SYNE1 GRM5 DEUP1 CLIC4 CHD7 CYRIB TGFBR1 B4GALT2 SV2A LRRC1 LDB1 SLC16A14 NEFM LTB4R OTUD6B WARS2 IL33R ADCY6 MELTF FIBCD1 ARFIP2 PURB FBRS PRCD NF2 BTBD10 ZDHHC16 TRAK2 EMP1 HERPUD2 PBX1 PPP1R3B DUSP10 SLC7A7 CCDC47 ZFYVE9 HUNK PSD2 TRIB2 TYRO3 RTN3 MECP2 APBB2 DERL3 MAPK14 SMG7 GPNMB NET1 MSL2 ERBB3 STX4 RXFP2 TIMM10B GBA1 PLEKHA6 ENO1 SNAI1 CHD9 NPNT SLC4A9 NLRP3 ZC3HAV1L CNOT1 PRPF38A LDAF1 VPS53 LYPLA2 WAPL LRRC73 PRNP SYN2 PHLDA3 MTDH PSMB7 NRSN1 PLCXD3 SATB2 GNAI3 GGACT CPEB1 ATG2B VAT1 RASL10B RSPO1 WDR26 MOCS1 ALCAM PRDM16 SNRK SEPHS1 LAT IL13RA1 TNFRSF10D TRUB1 KALRN NXT2 SORCS1 CLIP2 FNBP4 UBL4B ZNF706 SNAP91 NR3C1 SETD1A GIGYF2 IL27RA ZNF707 LY6H HIF1AN SLC25A37 RAN CRLS1 BCL7B PAFAH1B2 DNAJC7 PROS1 INTS11 CD151 DOC2A MTMR4 IL16 LUZP4 PHF8 GAB4 FBXW7 RGS2 BATF3 FA2H DPYSL3 RIC8B CBL FOXP1 LIN7C MTHFR OLFM4 INHBB RBM15 CSF1R ARRB1 CXorf58 CCR4 H3-3B CYB561D2 FZD5 PPM1K OPN5 RIMS4 CHGA MEGF11 SEMA4F CYTH3 TRPV4 SHF DNAJB5 MAP3K12 FKBP1A HEY2 WDFY3 HTR3A SLC24A4 WNK1 ABCC11 RUFY2 MXD3 PGGHG SLC9A6 BIN1 SYT14 NTRK2 ESR1 INPP5B DLL4 MDC1 PPP1R15B LAMC1 DNAJC16 PHYHIP PIP4K2B TSPAN33 EMILIN3 SEMA3D STYX CYFIP1 RNF38 RUBCN ALG9 MAT2A STK10 RCOR1 HOXA4 ANXA13 MAX LGALS8 CNTNAP3B PMAIP1 BTBD3 PRELID1 TPM3 SMIM43 SIRT1 PRDM4 SLFN5 PLAGL2 GPR107 TAGLN ELOVL6 MESP2 FMNL2 CALM3 MED19 ARPC5 ESS2 CLSTN3 SLC26A9 PHF5A PDS5A MON2 EDA MAP3K6 USP44 SLC35A4 FRAT2 RHBDD1 SLC6A1 TSGA10 MEIS2 STK39 MYOZ2 BAG5 TTC9 EPC1 GP9 WDR91 PPM1L TRPM7 HDC NUS1 ULBP1 HOMER3 EXD1 RTTN DPP10 TIAM1 FBN2 HMCN1 KCNAB1 CALCR CUL3 RELA PARP3 RPS6KC1 CAV3 TCN2 GHRHR TMEM9B LRRC38 JARID2 EEF2K PHF2 SLC24A2 MYOM3 CD207 ZNF609 SPOCK1 RSU1 TESK2 CDX2 DPY30 FBXL19 NELL2 RSBN1 AMOT ABHD12 KLHDC8B COPS7B STAM2 TPI1 TP53INP1 TRNAU1AP DNAJC27 ETV1 DPY19L2 CCN1 SLC16A2 KPRP SUGT1 DPP4 TP53 STAG2 SEC14L1 ANKRD13A GLIPR2 RAB5B CASP10 BCL9 TNRC6B IGF2BP1 TNFRSF13B MAPK1 TUFM SEC23B LIG3 PTPN9 NECAP2 AKT3 ZNF594 TNFRSF1B YWHAZ ZBTB39 HNF1B CREB3L3 RAPGEFL1 TACR3 IRF5 ACLY EPB41L2 GABBR2 ARHGAP4 PPP1R9A KIF18A SUSD1 ODF1 TET2 SLC22A11 VEZF1 BTG1 A4GNT NUSAP1 WDTC1 IPO7 RPS6KB2 JMJD4 ZBTB3 MVB12B EP300 PTEN NTNG1 PDSS1 WRNIP1 NOVA1 SESN1 BCL9L EMX2 GPSM2 NAV1 TMCO4 TAF1C OGN FAM89B ZNF740 ARSD UBE4A TRIM14 UTP18 PDIK1L ARHGEF12 TTL ZMYM4 LRRC8E POGK DGKQ APOA5 PTGS1 OPRL1 CNTNAP3 KCNE5 ZFP91 THAP11

Column: 41598_2018_19581_MOESM3_ESM.xlsx-Sheet1-hsa-mir-23a-3p
Caption: Supplementary File_Excel table 2
Genes (1067): LAMC2 CNOT6L MIA2 NTS SHLD2 SECISBP2 RTL9 ZNF560 ELOVL4 SLC38A2 SNRPE ZNF319 HMGN2 EMSY PCDH19 POLR3G KCTD20 SYT4 LONRF2 SEMA6D NEFH ERI2 NACC2 PPP1R12A GOLPH3L SH3BGR RUFY2 RAB39B ZNF138 SMN2 RRAS2 TBC1D15 ARMC8 SLMAP RBM25 MYCT1 SPOPL DHX15 UTP23 REEP5 ZPLD1 ANKRD29 CDH1 CCL7 OXNAD1 SNRPC AEBP2 ANO4 CNTLN MPP2 MAPK1IP1L GALNT1 PGBD2 NRXN1 SPTBN1 RBPMS2 POM121C SAFB CCNG1 ZIC4 ZNF701 ABCC5 DCLRE1A CPSF6 GRK5 HOXC4 SRGAP3 GRTP1 NISCH TET2 SOX11 PIKFYVE PKNOX1 YOD1 JAM3 UBL3 KITLG BEND6 GLT6D1 ADAMTS6 CNN2 DMXL1 CDC40 CIPC HECW1 ZNRF2 TMEM135 SYNJ1 HTR2C IPO5 BLTP1 ST8SIA4 STX6 TLK1 NEB GPR88 TUSC2 IHO1 PIK3C2A RNF38 TRIM63 SPSB4 CTSS NUFIP2 SLC1A3 MAGEB2 KBTBD8 MTF1 IPPK PIGS LHFPL2 RETREG3 PRDM10 ZNF253 ZNF117 MYEF2 RDH10 CALCR SLC35B4 NEFL PAK3 VKORC1L1 ZHX1 MAP4K4 CHRNA5 NDUFA3 GXYLT1 HRG ALG13 PALS1 PJA1 PEBP1 SEH1L GLIPR2 FBXO33 ABT1 ASB15 TRMT5 FGF2 POLR3F PRIMA1 NFIB ZNF544 UQCRFS1 FAM135B PRDM1 JCAD PITPNA GCM2 NCBP1 PRAME PIP4K2B CSF1 MT2A C8orf58 SNX24 MAT2A RGS8 LHX9 CRISPLD1 ZNF77 RNF43 GOPC ZNF521 CCDC6 MED12L ESCO2 POLR3A ZNF761 ADH5 DDX47 SLC16A6 CSNK2A2 SLC11A2 PPP4R3B ZBTB26 PDE5A LZTFL1 CCM2 MYH4 TBCA CAMTA1 FNTA DLX1 ZNF28 SYS1 NLGN4X IL11 VTI1A ADD3 DCUN1D5 ZNF546 DLG2 GNB4 SLC12A1 SRPK2 TRPS1 MACC1 MORC3 TRRAP MYO5B TGFBR2 CTSC TMOD3 HOXD13 OSBPL8 MAPK14 ADGRL2 ZNF559 QKI MYO5C ELOVL3 FNBP1L ZNF267 ZNF114 TOP1 PRCP NUAK1 PCNP CCK FZD4 FMR1 LRRC40 BRCC3 OTUD4 KCTD3 ZC4H2 TOX PCMTD2 TMED7 ZNF468 USO1 KPNA4 USP9X VTI1B SPATA6 TNRC6C ERBIN ETNK1 ACTR2 RPIA NDUFC1 TXNRD1 ATP11C LMAN2 VBP1 CEMIP2 CCND1 BBS9 F2R C3orf52 SNU13 SEC24A NRGN SPRY2 KPNA1 PRP4K HOXA3 CCSAP N4BP2L1 SLC25A4 CRBN ZNF292 MED14 PTK2B ENTPD5 MAB21L2 TENT5A INHBE LIN28B EDNRB ZBTB43 ZNF493 PRR13 NEMP1 ELOVL6 NUDT21 CNR1 COX6B2 LGR5 PTGER4 SLAMF1 EAF1 AUH SRPK1 FBN1 MEIS2 GRPEL2 ZFHX4 RYR2 CAV2 CCAR1 ASF1A AKAP11 CTNNBIP1 CERT1 SLC6A14 MAPRE1 CRTAP TBX5 DHRS11 FRAT2 CDC50B FASTKD3 SEC23IP KRR1 MAP3K3 WTAP LRRC4 GCNA TSPYL4 GALNT12 FOXO3 TTC38 CHL1 GCNT1 ONECUT2 HMGXB4 LBR COL6A1 VGLL3 SLC25A24 ADAMTS5 CARD8 MAP3K1 MEF2C E2F8 VRK3 RUNX1 MFHAS1 STRIP1 CNOT2 CHD7 AQP2 RAB11FIP2 GCC1 ANKRD50 LHX4 TSPAN12 RBAK ARHGEF5 CTTNBP2NL SMYD5 ZFP2 THAP12 ELF2 KCNK5 TIMM10 HNRNPA2B1 KIF16B PTEN BLOC1S2 CFAP47 CREBBP NCOA1 THAP2 TAF9B CLDN14 HNF4G HSF2BP HMGCL ALDH1A2 ZNF780B ZNF626 ERBB4 HOXD10 RYR3 FSHR ZNF423 ZNF417 SMAD5 CCDC82 SGCD ZBTB18 ANKHD1 RAI14 LYPLA1 GET1 KLHL32 MAP4 CETN1 C2orf69 ADRA2B CALCRL JAZF1 CCNF ITGB8 RGS13 AKAP12 MAP7 TNFRSF10B ZNF587 PDPK1 EIF4E3 GTF2E2 MEIS1 GCNT2 BAZ2B DCP2 ASAP1 GIMAP7 PAX9 KAT2B COX15 TFEC ALG6 WDR31 ERO1B CSTF3 VGLL2 ZNF37A STRIP2 ZNF514 ZNF782 GBP1 PDXDC1 TENM4 MKLN1 CAB39 ZNF263 CCL13 HS2ST1 RNF168 MAP4K3 SATB1 FAT3 SIX4 FRK WDR37 SIRT1 ZBTB1 CD163 ARNT HSPA12A ATXN1 CACNA2D3 GREM1 CCDC83 PNMA8A CFDP1 B3GALT2 NCOA6 ZDBF2 WNK1 GNAS PDIA6 IDH1 LRCH1 ZNF579 IGSF1 AFF4 ZIC5 POGZ FREM1 ZNF765 KLHL12 PCDH17 RCOR1 CLCN3 PAH BTBD7 TNFAIP6 INTS6 PRPH2 ZNF571 ARG1 MYNN ADGRG2 SLC5A10 USH2A ZNF676 MTM1 CIB2 HYCC2 WBP2NL IQCB1 KCNK3 ZNF382 SMCO4 BNIP3L ZNF281 PLPBP GGNBP2 TRIM2 TMEM263 TTC7B SIRPA PRAMEF12 PRH2 PHLDA1 TRPM7 DNAJC24 MBOAT2 PDIK1L DENND10 NDUFA5 OXSR1 ARRDC3 FILIP1 KLHL28 UACA REEP1 UBLCP1 UBASH3A DOCK3 NSD2 EPHA3 DEPDC1 MTERF1 SAMD12 BTBD3 BRWD1 ATRN PPIF ORMDL1 CSNK1G3 BICD2 SV2B MDFIC TAC1 G3BP2 ARHGAP20 BET1 SPACA1 ZNF655 RP2 MARK1 TPST1 XRN1 TMEM117 NFX1 AGPAT5 HAS2 LRRC38 TARDBP YES1 ZNF454 BLCAP HMGB2 TOPBP1 MRC2 PNRC1 ZBTB11 TRAK2 ZNF90 COL4A4 WASL ACAP2 JAG1 PNRC2 KLRF1 TSHZ3 IRF2 ABCA8 CA2 TGIF1 GLB1L3 PPAT CHUK SLC38A1 NOX4 STAU2 APAF1 PRRG1 ATG2B GPR180 DACH1 FAM234B TIPARP ENO2 DCBLD2 ZNF24 MTMR8 SCG5 SKP1 POU4F2 MAGEB18 UMODL1 ADRA2A ATP11B GPR37 RTF1 CPSF4 EPS15 POM121 COG3 CLDN12 LGR4 STK38L ZNF793 CPD SLC44A5 RFX3 ATP6V1B2 TSNAX GPBP1L1 IL38 GJB7 ELOVL5 LMBR1 HNRNPU PRMT6 MAGI3 ATP6V1C1 CASK PAK2 ZNF254 NEK6 SPART RBM26 NEK7 CCDC73 NUS1 FYB1 GNPDA1 IGSF8 HSP90B1 PKP2 TAB3 HOXC11 MRC1 CCNH VAPA DNAJC6 PALLD NAP1L5 AMMECR1 ITGAL CPLANE1 ZBTB44 NHS ZBTB34 MAP1B MAF TCAP WHAMM ZNF100 BLOC1S5 IFT22 STX17 CAPZA2 TNRC6B MATN1 EXTL3 ZNF430 FDXACB1 DOK6 ZNF91 ZDHHC17 LRIG1 RBM47 KLF11 ZNF695 SLC36A2 ST18 MFAP5 CASP7 ACSS3 LAMP1 SMS ZCCHC2 MAGEE1 HS6ST2 PPFIBP1 KLHL42 TNFAIP3 MIER1 HS6ST3 SPHKAP MTMR9 RNF135 SERTAD4 LPIN1 SESN2 CEP350 WASHC4 RYBP PDGFA NDFIP2 NR6A1 WBP2 WNK3 TENT5C INPP5A PLCXD3 FZD7 TMPO TFAM SNX27 KALRN MAGEA8 ADNP CYBRD1 ARSD ZNF287 LRIT2 PPM1K TSR2 VPS37D LASP1 FAM117B C6orf62 IKZF2 TNPO1 PBRM1 CHST7 ZNF280C TMOD1 CTDSPL LANCL1 DMBX1 CFL2 CRB1 NKX2-1 PLAGL1 TRIM36 PPP2R3A SLC4A10 MAGEA1 ADAM19 VSNL1 CLK3 MOCS2 QSER1 RSBN1 PPP4R4 RBBP6 SLC12A2 MBTD1 AMER1 SH3YL1 APOLD1 FAS PPP2R5E ALDH5A1 TRAPPC2 FOXP2 ADAMTS3 ATP8A1 EGR2 SUCO ZNF654 PKIA PLAU NIN PPP1CB ZNF92 SEMA4B UBAP2 WDR7 HEXIM1 CSE1L TOP2B DCLK1 DSC2 PJA2 NUAK2 NLGN4Y BTBD8 ERLIN2 PARL TIA1 RAP2B NIPSNAP2 TMEM144 CELF2 GNG2 TNKS2 ABI1 SNX5 GPR155 WASF3 SLC9A1 RRP15 TCF20 WWC2 PKP4 FBXO11 CNNM2 SLC17A6 BTAF1 CGGBP1 TNRC6A ZNF395 COL4A5 AZIN1 UBE2V2 SLC25A36 NEDD4L MESP1 CUL3 RUNX2 CYP19A1 MYH1 ROBO2 PPARGC1A AMBRA1 LRAT THUMPD3 INTU GAP43 KLF5 ZNF708 RBL2 PDE4B BNC1 SMARCC1 BCL2 RSBN1L RCN1 FZD5 FOXA1 IYD UBE2O NOL4 CAPN6 KLF12 PLEKHF2 NRXN3 ZNF136 AZI2 ANKRD17 JMJD1C SMC5 ZNF85 ADCYAP1 ESM1 IQSEC1 ZNF480 RPRD2 ATP6V1G3 MED12 CEP63 CHST11 FKBP5 ZNF776 PTPRB UBE2R2 TMOD2 FUT4 DNM3 XIAP DDAH1 BCL11A CHGB DHRS13 RIC1 FBP2 SEC63 CAPRIN1 KMT5A BNIP2 TMED5 ELF5 FGD4 MARCKS FBXO32 DYRK1A TPM3 RAB27B RIDA ZNF473 ADCY1 B4GALT5 KIF6 DIRAS2 ZNF721 SGO1 ESRRG EIF5 EPN2 CSNK1G1 NUP50 SS18 PAPOLG CAMSAP2 HTR1F ARFIP1 OSER1 VCAN ZNF274 CBX2 GPRC5B USP9Y YWHAG AUTS2 SRPX ZNF572 ST7L STX12 RAB8B SLC20A1 AGGF1 NRK MCFD2 RAD23B MYH2 HELZ NDUFA2 RGPD1 TRAPPC6B RFX6 KIF1B CTCFL ZNF680 HOOK2 SAFB2 DTNA DUSP5 GPBP1 SNX22 EGLN2 PIK3R3 DIP2C UBE2D1 PUM2 PGRMC2 MESD GBP3 SLC4A4 POU2F1 ZIC1 CTCF CEP162 LIN54 COL15A1 CXCL12 PHACTR2 ZNF436 SMN1 PTP4A2 PARD6B UBE2D3 KRTAP13-2 LRP5 TBC1D9 LIPH TJP2 RUNX1T1 GREM2 SEC14L1 GHITM PON2 SLC39A10 FBN2 CNKSR2 ZNF813 TMEM64 RXRG REPS2 FAHD1 KLF3 LPP ERICH1 SLC4A8 STK4 HAUS6 TENT4B SLC26A7 DPY19L4 TTC33 MED4 GLCE CHST10 N4BP2L2 SATB2 FBXO4 NEGR1 RPS6KA5 CILK1 KCNAB1 FOXK1 ZNF420 FANCA PDE7A RAPGEF2 ZC3H12C SYNPO2 ZEB1 ZNF461 RORA TTC39B RCHY1 MTSS1 MIER3 TICAM2 KLF10 CREBZF TMEM131L ZNF669 SSH2 ATG12 ZNF30 GLS PHF20L1 KCNIP4 ARRDC4 ROBO1 ZNF208 SPOCK1 ZNF750 AFF1 STAT5B HOXA1 N4BP1 NAMPT ATP6V1E1 CTSK S100PBP TGFBR3 ZSWIM5 AKAP5 ELOVL2 RAD1 SSR3 SHROOM2 CPEB4 STEAP2 AGPAT4 GPR22 CRLF3 ADGRE2 FHL5 GALNT13 MAN2A2 GJA1 PRTG PREP ZNF506 SEC23A DNAJC12 SDHD MARCKSL1 CPM ZKSCAN1 MET M6PR RNF10 MEGF10 IL6R SS18L2 MADD ENC1 TENM1 CADM1 CNOT8 TRIB1 USP53 MCM3AP ZYG11B VCPIP1 IL21R PDLIM5 MTHFS EBF3 SSBP2 SLC1A1 HUNK AGAP1 SOCS6 MICU3 EPAS1 ABHD6 FCHO2 ZNF107 ALDH9A1 DCUN1D3

Column: 41598_2018_19581_MOESM3_ESM.xlsx-Sheet1-hsa-mir-25-3p
Caption: Supplementary File_Excel table 2
Genes (602): PTPRK PLPP3 FNBP4 VENTX PIK3R3 KIF5B DPP10 SLC25A36 GATAD2B RAD21 AXL GRHL1 SPOCK2 SETD5 NF2 ERGIC2 ANKRD13C TRHDE AFF1 IL12RB1 DACT1 BPHL HIPK3 MYT1L ACADL SNAPC1 RHPN2 MBD2 GLRA1 MFF CCNE2 ESCO1 TRAK2 PLEKHA6 ZNF25 QSER1 NOX4 AADACL3 SCN3A ATXN1 NPTN FAM91A1 MIA3 OTUD3 UBE2W AIDA ADRB1 ROBO2 NEK7 PMM2 HDAC9 CLK3 WDFY3 SMAD6 MYLIP RNF38 OTUD4 MINAR1 KLHL29 USP28 FARP1 ATP8B1 LRRC1 IKZF2 SIM2 SYT1 PATJ SLC6A1 CSMD3 MARF1 KCNC4 DMXL1 PAXIP1 OSGIN2 SLC4A4 ANK3 RFX1 PLGLB1 JPH2 KMT5B SLC37A3 MFHAS1 PIP5K1C FZD10 ACTC1 NEFH GOLGA1 G3BP2 GDF11 MORC3 CHKA BSDC1 CDCA7L SIRPA WASL SUDS3 CD69 RGS17 TRIM6 ATRX MYO1B KIF1B HNF1B CHCHD4 SGK3 ZFC3H1 C6orf62 ST6GALNAC5 JARID2 RAB8B UGP2 ZNF287 ZNF530 SHOX ZBTB40 CHCHD10 CAND1 EXOC5 GNPDA1 SELENOT APPL1 CYP19A1 TOB2 MAP2K4 STX17 PRKCE LURAP1L DYNLT5 SLC24A3 ADAM19 JOSD1 TMT1A LMTK1 LUZP1 FNDC3B ZNF586 PHACTR3 GATA6 SLC17A6 JMY SLC7A11 RSBN1 NFIB DUS2 MTF2 ROBO1 PAFAH1B1 MEF2D MRS2 TECPR2 KCNK10 UVRAG HOXD1 ARL2BP ABCG4 CPEB3 TBC1D8B CILK1 CHRM5 ITPR1 WDR76 COL12A1 TENT4B PSMD5 ZDHHC5 NOVA1 GOLGA4 DSCAML1 RNF141 ATP2A2 ZNF776 GHR NECAP1 PITPNM2 TBC1D8 KALRN NRXN3 ZNF230 PAPSS2 ITM2B RAB23 CTCFL MYO5A ELOVL4 LIN28B TNPO1 WRNIP1 ARMC2 DBR1 GOLGA8A RIC1 C10orf90 CHMP7 FBXO33 NLK MRTFB NCOA6 HIPK1 RNF11 MDM2 SYN3 SPRYD4 SLC30A8 EIF2AK2 COG3 CFAP263 LGI2 SUSD1 TMF1 ACAN CDC42 PCMTD1 LAMP2 HAS3 SNN KLF4 HCN2 PLEKHG3 KLHL14 ARRDC3 PIK3AP1 SDC2 NR4A3 GIT2 FHL2 LMO2 CBFA2T3 CHRM2 SLC5A7 SERTAD3 OAZ3 TAGAP P3H3 EGR1 FOXP2 STEAP2 ACOX1 CAMK1D TEX2 SOCS6 RBM47 ABLIM2 ADAMTSL1 RBAK HOXB8 TENT5A EDNRB NEFL E2F3 LBX1 SYNPO2 GRM1 LDAF1 SMG1 MARK1 HAND2 CLDN11 CPEB2 MTF1 XYLT2 CXXC5 NFAT5 TEF CCDC144A ARHGEF17 HAND1 CRACD CEP350 C5orf24 TMEM87A CREB3L2 DNAJB12 GPR137C SESN3 ZNF813 CNTN4 YIPF4 NKX2-5 TRAF3 GOLGA8B TAFA1 GNS TET2 FAAH2 KBTBD8 ZEB2 PDE8A SOX4 FAM135A ARID1B PAX9 NRK GAP43 PTPRC EFNB3 PHTF2 DUSP5 KCNA1 GRIA3 ZCCHC2 SEMA6D PITPNC1 FMR1 TSC1 TBL1XR1 KCTD2 NSMF VDAC2 STK39 RPS6KA4 GPBP1L1 ASB5 HHIP CCDC186 CDH10 REV3L SMAD9 PER2 TACC2 RAG1 ME1 CHST7 USP45 FZD6 COL11A1 TRPM6 VPS4B BCL2L11 MYCBP2 SGPP1 HACD4 KSR2 RNF2 FREM2 NPNT NUP43 SLC32A1 ARFGEF1 CNNM4 PALM2AKAP2 NRF1 SLC9A1 NEFM BAZ2A EGR2 PDE4D DUSP10 CHST1 LATS2 LRP1B EPHA8 WWP2 LIN54 XPR1 BRMS1L BMPR2 WIPI1 MED19 KIFBP DSTYK LYST NIPBL PTPRD GATA2 MKRN2 KLF2 TRIP13 HERC2 DLGAP2 ADCY3 SLITRK5 DDX3Y MSRB3 COL4A6 ITGA6 ADAM10 SLC6A17 CCDC6 PCDH11Y KIF3B MYH9 FAR1 FIGN USP9Y PLGLB2 ADM BLTP1 PPCS MOAP1 CARD6 HIVEP1 PITPNA SNAP91 RAP1B FMN2 MYEOV ZFHX4 IKZF4 EFR3A COL1A2 CACNA1I DOCK4 SLC38A2 PTPRO OR9Q1 BCAT2 PALLD CIC CCNJL RRN3 ZNF804A RNF4 PTAR1 TOB1 CAMTA1 ZNF721 PSMD14 SLC12A5 ARHGEF10 CHM CDKN1C KLK12 NF1 SLC9A2 FHIP2A CHST13 FBXW7 MYO18A CLCN5 PCDH11X STRN3 CREB1 KLHDC10 GPR180 RGS3 TMEM255A SLC4A10 FXR1 PCSK6 ANKIB1 MIER3 TESK1 ARL4C SYN2 ZNF430 BSN ANO3 GRAMD1B AURKA STARD13 PLEKHA1 TMSB4Y DSC2 CD1D CCDC89 PLEKHB2 RPL15 EML4 SLC11A2 MMD ESRP1 SMAD7 ASPH GP6 CASD1 SYPL1 BAZ2B DYRK2 ZNF273 MMP10 FNIP1 NSF SNX13 ITGAV VPS54 EDEM1 GRIA1 NFIX HYCC2 PDZD2 USP44 ILF3 ADAMTSL3 ANKRD28 HERPUD2 DYNLT3 DNAJB9 LRRC8B NPHP3 NSMAF TMPRSS11B PCYT1B PPP1R12C CNIH1 DMP1 PDXDC1 ITPRID2 BTG2 CDC27 TMC8 COL19A1 MPP1 ANP32E NKX2-4 TULP4 CPEB4 SCUBE3 BTLA ATP6V1B2 PCOLCE2 TEAD1 MTMR9 PTEN POLK GOLGA3 MCOLN2 SLC39A6 PHLPP2 PAX3 KRT71 ZNF28 IQGAP2 PCGF3 ARID5B DNAJC30 SLC52A1 SH3PXD2A TRIO GALNT7 NFIA TCFL5 ITGA5 CCNC MSR1 DENND4B BCL11A GRAMD2B ZCCHC4 SYNJ1 SOCS5 CAMK2A FOXN2 ACAA1 NPTX1 LMNTD1 SCD5 BCL11B DPY30 NR3C2 MS4A2 B3GALT2 RAB7A RBPMS2 PIKFYVE FASLG SRPRA IFIT2 FAM110B TMEM62 AFF3 DDX3X CD109 LMBR1L C21orf91 CBLN4 SVIP FRY ATXN3 DOCK5 MYLK EVI5 NOB1 DLG2 DBT CXADR EDRF1 MAN2A1 PRKN INSIG1 TCF21 CD2AP XRN1 GAA SOX11 SERTAD2 PRDM13 SNX10 ADARB2 FBN1 DOCK9 DAB2IP PPP1R12A CNKSR2 IDH1 FRS2 ADRA1A RBL2 TFAP2E RNF44 LHFPL2 PDE10A RGL1
